Source: Rummagene, which extracts columns of genes from supplementary tables. Genes are given as human symbols even where the study used another organism, and not in the table's order.

Genes (17): BCAS4, ADGRF5, FLNB, IFITM1, ATP5PF, ADAMDEC1, CACNG6, ASAH1, CNMD, HSD11B1, ADGRA2, BNC1, ATP13A2, CYP1A1, ARCN1, C5AR1, CLYBL
Column: supp_msu104_Supplementary_File_1_TableS1toS8_S10toS14.pdf-11-Unnamed_2
Caption: Supplementary Data

Genes (83): SCN11A, TRAF3IP2, S100A9, CD14, EP300, PARP9, PDHA2, MYO10, IFIH1, CYSLTR2, ICOS, PANX1, C4BPA, NBN, A2M, IRF4, NLRC5, MEFV, PDE3A, RAPGEF3, LBP, UBA7, SLC6A4, TNRC6A, OTUD7B, CRP, KLB, PARP4, IRAK2, XPC, GBP1, REST, NLRP3, XRCC1, C3, ITGB7, TICAM1, MST1R, DHODH, IRF3, PDE3B, NFKBIB, ABCA3, TLR4, CCL1, IFITM3, ECM1, FGFR3, FGFR4, HMGCR, TGIF1, IL1B, TRIM22, HTR2B, APOBEC3H, NOD2, ADA, IRAK3, SP2, CLU, IL5RA, LTB4R, ZEB1, APOBEC3G, PHLPP2, LY75, PTPN2, TLR9, ICAM1, DEFA6, AQP7, CASP1, IRF7, STAT2, TFEB, ARNT, AIRE, TSC1, C5, BIRC2, OGG1, NLRX1, ADAMDEC1
Column: supp_msu104_Supplementary_File_3_Table_S9_S15_S16_S17.xls-Table_S9-Unnamed_10
Caption: Supplementary Data

Paper: PMC4032132
